Source: Rummagene, which extracts columns of genes from supplementary tables. Genes are given as human symbols even where the study used another organism, and not in the table's order.

Genes (7): ESR1 KISS1R CRH ESR2 CRHR2 CRHBP OXTR
Column: mmc1.docx-1-Gene
Caption: Supplementary Material

Paper: PMC7261685
